Paper: PMC10518520
Source: Rummagene, which extracts columns of genes from supplementary tables. Genes are given as human symbols even where the study used another organism, and not in the table's order.

Column: br-9-2-57.nxml--BRCA
Caption: carcinoma (LUCS), pancreatic adenocarcinoma (PAAD), thyroid carcinoma (THCA), analyzed their corresponding top ten genes (**Table 2**)  The top ten genes for BRCA, LUCS, PAAD and THCATSHRCDC7TPOGSTM2NACAP1S100A5CD101VAMP5KCNJ16TGFBRAP1
Genes (9): DHCR7 LMX1B SDC2 TBX5 BAMBI KIF3A TSPYL5 GRHL2 GTF2IRD1

Column: br-9-2-57.nxml--LUCS
Genes (9): CTAGE1 DSG3 OSBPL1A TCF21 KRT14 TBX5 WT1 CALML3 CDH2

Column: br-9-2-57.nxml--PAAD
Genes (9): CCDC198 CASR LGI2 INS NKX6-1 FHIT COL13A1 LTBR IFI27

Column: br-9-2-57.nxml--THCA
Genes (9): S100A5 TPO TGFBRAP1 VAMP5 GSTM2 TSHR CD101 KCNJ16 CDC7
